Paper: PMC514893
Gene lists read by software from the paper's tables and supplementary files (Rummagene). Names were converted to human gene symbols, whatever the organism studied; row order is not kept.

Column: 1471-2172-5-17.nxml--GENE
Caption: a total of 146 cDNAs. Seventeen mRNAs were differentially expressed post treatment with either CXCL1**2**  Differentially expressed genes post chemokine treatmentAD24BM-002DDX1DDX30DFKZp564M113DFKZp566D193EIF4BEPB41L2FLJ12876FLOT1FTH1GHITMIFITM2INVSKIAA0478KIAA0648KIAA1600LOC51053LOC51633MAP3K10MGC10744MGC4809NCBP1NCBP2RPL7RPS12RPS25TCERG1TXNVIT1WBP11
Genes (21): DDX1 DHX30 EIF4B EPB41L2 FHIP2A FLOT1 FTH1 GHITM IFITM2 INVS MAP3K10 NCBP1 NCBP2 NOC3L RPL7 RPS12 RPS25 TCERG1 TXN UFM1 WBP11
